Paper: PMC13703565
Gene lists read by software from the paper's tables and supplementary files (Rummagene). Names were converted to human gene symbols, whatever the organism studied; row order is not kept.

Column: v1.xml-Table_2-Gene
Genes (18): ABCG5, COG4, FLNA, G6PD, GALNS, GUSB, HGSNAT, IDS, MMUT, NDUFA10, PIEZO2, PTPN11, SLC25A41, SLC25A5, SLC37A4, SLC6A8, SLC6A9, ZSWIM6
